Paper: PMC12696503 (part 2 of 2)
Source: Rummagene, which extracts columns of genes from supplementary tables. Genes are given as human symbols even where the study used another organism, and not in the table's order.

Column: mmc2.xlsx-ST15_KD_RNA-seq_diff_expr-symbol
Genes (1938): A1BG, A2M, AADAC, AADACL2, AASS, ABCA10, ABCA3, ABCA6, ABCA7, ABCA8, ABCA9, ABCB11, ABCB5, ABCC6, ABCC9, ABCG2, ABI3BP, ACACB, ACAN, ACAT2, ACE, ACER2, ACKR3, ACKR4, ACOT7, ACP7, ACSBG1, ACSM5, ACVR1C, ACVRL1, ADA2, ADAM11, ADAM19, ADAM28, ADAM33, ADAM8, ADAMDEC1, ADAMTS10, ADAMTS14, ADAMTS15, ADAMTS17, ADAMTS3, ADAMTS4, ADAMTS8, ADAMTS9, ADAMTSL4, ADAP2, ADCY4, ADCYAP1R1, ADGRD1, ADGRE1, ADGRF4, ADGRF5, ADGRG1, ADGRG6, ADH1B, ADH4, ADH7, ADHFE1, ADIPOQ, ADM, ADORA1, ADRA2A, ADRA2C, ADTRP, AEBP1, AEN, AFF3, AGPAT5, AGT, AGTR1, AHNAK2, AICDA, AIF1L, AIMP2, AKAP12, AKAP5, AKAP6, AKNAD1, AKR1B10, AKR1B15, AKR1C1, AKR1C2, AKR1C8, ALDH1A1, ALDH1A3, ALOXE3, ALPK2, ALPK3, ALPL, ALS2CL, AMPH, AMY1C, AMZ1, ANAPC15, ANGPT4, ANGPTL1, ANGPTL2, ANGPTL5, ANGPTL7, ANK1, ANK2, ANK3, ANKDD1A, ANKDD1B, ANKLE1, ANKRD1, ANKRD33B, ANKRD65, ANLN, ANO2, ANO3, ANO4, ANO9, ANTXR2, ANXA10, ANXA4, ANXA8, AOC1, AOC3, AOX1, AP3B2, APBA1, APBB1IP, APELA, APLN, APLNR, APLP1, APOB, APOBEC3B, APOD, APOE, APOL1, APOL4, APOO, AQP11, AQP7, AR, ARC, AREG, ARFGEF3, ARG2, ARHGAP11A, ARHGAP20, ARHGAP26, ARHGAP27, ARHGAP4, ARHGDIB, ARHGEF10L, ARHGEF28, ARHGEF3, ARHGEF33, ARL9, ARMCX5-GPRASP2, ARMH1, ARNT2, ARSG, ARSI, ARSJ, ARVCF, ASB2, ASB9, ASF1B, ASNS, ASPA, ASPM, ASPN, ASTN1, ATOH8, ATP11A, ATP1A2, ATP2B3, ATP8B2, AUNIP, AURKA, AURKB, AUTS2, AVPR1A, AXIN2, AZGP1, B3GALT2, B3GNT5, B4GALNT1, B4GALT5, BACE2, BAIAP2L2, BANK1, BATF, BCAS4, BCHE, BCL11B, BDH1, BDNF, BEX2, BFSP1, BHMT2, BIRC3, BIRC5, BLM, BLOC1S1, BMF, BMP4, BMP6, BMP8B, BMPER, BOC, BOLA3, BPI, BPIFB4, BRCA1, BRCA2, BRINP2, BRINP3, BRIP1, BTBD18, BTBD19, BUB1, BUB1B, C10orf105, C11orf21, C11orf87, C11orf96, C14orf180, C15orf62, C16orf89, C17orf107, C19orf38, C1QL4, C1QTNF1, C1QTNF4, C1QTNF5, C1QTNF6, C1QTNF7, C1R, C1S, C1orf162, C1orf226, C2, C21orf140, C3, C3orf52, C4B, C6, C6orf132, C6orf141, C7, C8orf34, CA4, CABLES1, CACHD1, CACNA1B, CACNA1G, CACNA1I, CACNA2D3, CACNA2D4, CACNB2, CACNB4, CADM3, CALB2, CAMK1D, CAPN3, CAPN6, CARD16, CARMIL2, CATSPER1, CATSPERE, CATSPERQ, CATSPERZ, CAVIN2, CCDC152, CCDC154, CCDC159, CCDC170, CCDC181, CCDC183, CCDC190, CCDC69, CCDC80, CCL11, CCL13, CCL20, CCL5, CCL8, CCN5, CCNA2, CCNB1, CCNB2, CCND2, CCNE2, CCNF, CCNO, CCR7, CCT6B, CD160, CD163L1, CD24, CD248, CD302, CD34, CD36, CD37, CD4, CD7, CD70, CD74, CD80, CD82, CD9, CDA, CDC14B, CDC20, CDC25A, CDC25C, CDC42EP3, CDC42EP5, CDC45, CDC6, CDCA3, CDCA5, CDCA7, CDCA8, CDH13, CDH15, CDH20, CDH9, CDHR4, CDK1, CDKN2B, CDKN3, CDON, CDS1, CDT1, CEBPA, CECR2, CEL, CELF2, CEMIP, CENPA, CENPE, CENPF, CENPH, CENPI, CENPK, CENPM, CENPS-CORT, CENPU, CEP295NL, CEP55, CES4A, CFAP210, CFAP47, CFAP54, CFAP70, CFB, CFD, CFLAR, CGREF1, CHAC1, CHAF1B, CHCHD10, CHDH, CHI3L1, CHI3L2, CHL1, CHLSN, CHML, CHN2, CHRD, CHRDL1, CHRNA2, CHRNB2, CHST15, CIDEC, CILP, CILP2, CIMAP1B, CIMAP1C, CIMAP3, CIP2A, CITED1, CITED4, CKAP2, CKAP2L, CKS2, CLCA2, CLCN4, CLCNKA, CLDN1, CLEC18B, CLEC3B, CLGN, CLIC2, CLSPN, CLSTN3, CLU, CMTM3, CMYA5, CNBD2, CNGA3, CNR1, CNTFR, CNTN2, CNTN3, CNTN6, CNTNAP5, COL10A1, COL11A1, COL12A1, COL14A1, COL18A1, COL21A1, COL24A1, COL4A1, COL4A2, COL4A4, COL4A5, COL4A6, COL6A6, COL8A1, COL8A2, COL9A2, COLEC12, COLQ, COMP, CORIN, CORO2A, CORO6, CORT, COTL1, COX7B2, COXFA4L2, CP, CPA6, CPAMD8, CPB1, CPPED1, CPT1B, CPZ, CREG1, CRISPLD2, CRYAB, CRYBG1, CRYM, CSF1, CSMD2, CSRNP1, CTPS1, CTSF, CTSH, CTSK, CTSS, CXCL1, CXCL12, CXCL2, CXCL3, CXCL5, CXCL6, CXCL8, CYBRD1, CYGB, CYP19A1, CYP21A2, CYP26B1, CYP27A1, CYP27C1, CYP4B1, CYP4F12, CYP4F22, CYP4X1, CYS1, CYTL1, DAAM2, DAB2IP, DAPK2, DAW1, DAZL, DBF4, DCAF4L1, DCAF8L1, DCAF8L2, DCBLD2, DCLK1, DCN, DCXR, DDIT4L, DDN, DENND2B, DENND2D, DENND5B, DEPDC1, DEPDC1B, DEPP1, DGKG, DHRS11, DHRS2, DHRS3, DIAPH3, DIO1, DIO2, DIPK1B, DKK2, DLGAP5, DLK2, DLX1, DLX2, DLX3, DLX5, DLX6, DMBT1, DMC1, DMKN, DMTN, DNAAF3, DNAJC12, DNAJC22, DNAJC9, DNASE1L3, DND1, DNER, DOCK4, DPEP1, DPF1, DPP4, DPT, DPYD, DPYS, DRAM1, DRAP1, DRC5, DRP2, DSP, DTL, DTX4, DUSP15, DUSP2, DUSP5, DYNLT2B, DYNLT4, DYNLT5, E2F7, E2F8, EBP, ECM1, EDNRB, EEF1B2, EEF1E1, EFCAB12, EFCAB5, EFEMP1, EFHD1, EFNB1, EGR1, EGR2, EGR3, EIF4EBP1, ELANE, ELAPOR2, ELFN1, ELN, ELOVL3, EMB, EME1, EMILIN2, EMX2, ENPEP, ENPP3, ENPP5, EPAS1, EPHA2, EPHA3, EPHA4, EPHA5, EPHB3, EPOP, EPPIN, EPPK1, ERCC6L, EREG, ERMAP, ERN2, ESCO2, ESPL1, ESR1, ESYT3, ETV4, EVA1A, EVI2A, EVI2B, EXO1, EYA2, EYA4, EZR, F10, F12, F2RL1, FABP4, FABP5, FABP7, FAIM2, FAM107A, FAM110B, FAM111B, FAM149A, FAM151A, FAM153A, FAM180B, FAM186B, FAM20A, FAM222A, FAM47E, FANCA, FANCB, FANCD2, FANCI, FAP, FAT2, FAT3, FAXC, FAXDC2, FBLIM1, FBLN1, FBLN2, FBXO27, FBXO32, FBXO41, FBXO43, FCGR3A, FCGR3B, FCGRT, FCRLA, FCRLB, FDFT1, FDPS, FER1L6, FERMT3, FEZ1, FFAR3, FGF1, FGF13, FGF16, FGF18, FGF5, FGF7, FGFBP3, FGL2, FGR, FHIP1A, FHIT, FIBIN, FILIP1, FKBP1B, FLRT2, FMNL1, FMO1, FMO2, FMO3, FMO4, FMOD, FN3K, FNDC1, FNDC4, FNDC5, FOLR3, FOS, FOSB, FOSL1, FOXA3, FOXC2, FOXD4, FOXG1, FOXL1, FOXM1, FOXO1, FOXR2, FPR1, FPR3, FRAS1, FRMD3, FRZB, FSD1, FSIP2, FXYD1, FYB1, FZD3, FZD4, G0S2, GAA, GAB2, GADD45A, GALE, GALNT12, GALNT16, GALNT18, GAP43, GAPDH, GAS1, GAS2L2, GAS6, GAS7, GASK1B, GBGT1, GBP2, GCA, GCH1, GCNT1, GCNT2, GDF5, GDF6, GDF7, GDPD3, GDPD5, GGH, GHR, GINS1, GINS2, GINS4, GIPC2, GJD3, GKAP1, GLDN, GLI1, GLUL, GLYAT, GLYATL1, GLYCTK, GNAL, GOLGA8A, GOLGA8H, GOLGA8Q, GP1BB, GPC4, GPC6, GPD1, GPER1, GPNMB, GPR137B, GPR150, GPR153, GPR3, GPR62, GPR63, GPR65, GPR78, GPRASP1, GPRC5B, GPSM3, GPX3, GRAMD1C, GRAMD4, GREB1L, GRHL2, GRIA3, GRID2, GRIN2A, GRIN2B, GRIN3B, GRIP2, GRK7, GSAP, GSG1, GSN, GSTM2, GTSE1, GUCY1A1, GUCY1A2, GUCY1B1, GXYLT2, GYG2, GYPC, H1-2, H1-4, H2AC11, H2AC20, H2AC8, H2BC11, H2BC15, H2BC17, H2BC6, H2BC9, H3C10, H4C5, H6PD, HACD1, HAND2, HAPLN1, HAPLN3, HAPLN4, HAS1, HASPIN, HAVCR1, HAVCR2, HBA1, HBE1, HBEGF, HBG2, HDHD3, HEG1, HELLS, HEPH, HERC1, HES7, HEY1, HEY2, HFM1, HGF, HHIP, HHIPL1, HHIPL2, HIC1, HIF3A, HIVEP2, HJURP, HLA-B, HLA-C, HLA-DPA1, HLA-DRA, HLA-DRB1, HLA-F, HMCN1, HMGA1, HMGA2, HMGB3, HMGCS1, HMGN2, HMMR, HNF4G, HOMER1, HOXA11, HOXA5, HOXA7, HOXB3, HOXB7, HOXD10, HP, HPD, HPGD, HPR, HR, HRNR, HROB, HS3ST1, HS6ST3, HSD11B1, HSD11B2, HSD17B14, HSD17B6, HSPA6, HSPB2, HSPB7, HTR1F, HTR2A, HTR7, HTRA3, ICAM1, ID1, ID3, ID4, IDH2, IDI1, IER3, IFI27, IFI30, IFI6, IFIT1, IFIT2, IFITM1, IGF1, IGF2, IGFBP2, IGFBP4, IGFBP5, IGFN1, IGLON5, IGSF10, IGSF9B, IL11, IL11RA, IL12RB1, IL13RA2, IL15RA, IL16, IL17RD, IL17RE, IL18R1, IL18RAP, IL1R1, IL23R, IL2RB, IL31RA, IL32, IL33, IL33R, IL4I1, IL4R, IL6, IL6R, IL7R, INA, INHBB, INHBE, INMT, INSC, INSRR, INSYN1, INSYN2B, IP6K3, IQCN, IQGAP2, IQGAP3, IRF2BPL, IRF4, IRS2, ISG20, ISM1, ITGA10, ITGA2B, ITGA3, ITGA5, ITGA7, ITGA8, ITGB3, ITGB8, ITIH3, ITIH4, ITPKA, ITPKB, ITPR1, ITPR3, ITPRIP, ITPRIPL1, JAK3, JAKMIP2, JAKMIP3, JCAD, JPH2, JPT1, KAZN, KBTBD3, KBTBD8, KCNA1, KCNB1, KCND1, KCND2, KCND3, KCNE3, KCNG1, KCNIP2, KCNJ6, KCNJ9, KCNK15, KCNK6, KCNK7, KCNQ5, KCNT2, KCTD12, KCTD19, KCTD8, KDM7A, KDR, KHDRBS3, KIAA1671, KIAA1755, KIF11, KIF14, KIF15, KIF18A, KIF18B, KIF20A, KIF20B, KIF22, KIF23, KIF24, KIF26B, KIF2C, KIF4A, KIF5C, KIFC1, KIFC3, KIRREL3, KLF14, KLF15, KLHDC8B, KLHDC9, KLHL10, KLHL23, KLHL33, KLHL35, KLHL38, KLHL4, KLHL41, KLRC2, KNL1, KNSTRN, KPNA2, KREMEN1, KRT36, KRT7, KRTAP1-5, KRTAP5-8, KRTAP5-9, LAMA2, LAMA3, LAMA4, LAMB1, LASP1NB, LAT, LAYN, LBH, LBP, LCNL1, LCP2, LEF1, LEPR, LFNG, LGALS12, LGR5, LHFPL6, LIF, LIMCH1, LIN7B, LINGO1, LINGO2, LINGO3, LIPE, LIPG, LIPJ, LMNB1, LMNTD1, LMO7, LMTK1, LOC102723451, LOC728392, LOXL2, LOXL4, LPAR2, LPAR4, LPL, LRATD2, LRCH2, LRIG1, LRP1, LRP5, LRRC15, LRRC2, LRRC31, LRRC32, LRRC75B, LRRIQ3, LRRK2, LRRN4CL, LRTM2, LSAMP, LTBP3, LTBP4, LUM, LUZP2, LVRN, LY6K, LYRM9, M1AP, MAB21L3, MACROH2A2, MAD2L1, MAF, MAGEA1, MAGEA12, MAGEA2B, MAGEA3, MAGEA6, MAGEB18, MAGEB6, MAGEC1, MAGEC2, MALL, MAML3, MAN1A1, MAN1C1, MANEAL, MANSC1, MAOA, MAP1LC3C, MAP2, MAP3K12, MAP3K8, MAP6, MAPK8IP2, MASP1, MAST1, MATN2, MATN3, MATN4, MBP, MC4R, MCAM, MCC, MCF2L, MCF2L2, MCM10, MCM5, MCTP1, MDGA1, ME1, MECOM, MED12L, MEGF6, MELK, MELTF, MEST, MET, MFAP4, MFAP5, MFGE8, MGAM, MGLL, MGP, MICAL2, MILR1, MITF, MKI67, MKRN3, MLIP, MLLT11, MLPH, MLXIPL, MME, MMP1, MMP11, MMP2, MMP28, MMP3, MN1, MND1, MORN3, MPZ, MRC1, MRGPRE, MRGPRF, MRO, MSMO1, MSR1, MT-ND6, MT1E, MT1F, MTFP1, MTFR2, MTSS1, MUC1, MUC15, MUC4, MUC6, MVD, MX2, MYBL1, MYBL2, MYCBP, MYEF2, MYH14, MYH15, MYLK, MYMX, MYO15A, MYO1D, MYO1H, MYO7B, MYOC, MYOM3, MYOT, MYOZ2, MYPN, N4BP2L1, N4BP3, NAA11, NAALADL1, NALCN, NANOS1, NAPSA, NBEAL2, NCAPG, NCAPH, NCR3LG1, NDC80, NDNF, NEBL, NEDD9, NEFM, NEIL3, NEK2, NETO2, NEURL1, NFAM1, NFE2, NINJ2, NKPD1, NKX3-1, NKX3-2, NME1, NNMT, NOCT, NOG, NOXA1, NPAS1, NPAS4, NPC1L1, NPDC1, NPIPB2, NPR1, NPTX1, NPY1R, NPY2R, NQO1, NR3C2, NR4A1, NRCAM, NRG1, NRG2, NRG3, NRGN, NRM, NRP2, NRROS, NSD2, NT5C1A, NTAQ1, NTF3, NTN1, NTN3, NTNG2, NUF2, NUPR2, NUSAP1, NXPH3, NYNRIN, OAS1, OAS2, OAS3, OASL, OBSCN, ODAD4, ODC1, OGN, OIP5, OLAH, OLFM2, OLFML1, OLFML2A, OLFML3, OMD, OMG, OPN3, OR1Q1, OR4D9, OR51E2, ORC1, ORC6, OSR1, OSR2, OTOGL, OTUD1, P2RY1, P2RY12, P2RY14, P4HA2, PAFAH1B3, PAGE2, PAGE2B, PAGE5, PALM, PALMD, PAQR4, PAQR5, PARD3B, PARM1, PARP14, PASK, PATL2, PBK, PBXIP1, PCDH7, PCDH9, PCDHA1, PCDHA6, PCDHAC2, PCDHB11, PCDHB12, PCDHB4, PCDHB6, PCDHB7, PCDHGA10, PCDHGA5, PCDHGB1, PCDHGC4, PCED1B, PCK1, PCLAF, PCLO, PCNA, PCSK5, PCSK9, PDE1C, PDE3B, PDE4D, PDGFA, PDGFD, PDGFRB, PDGFRL, PDK4, PDPN, PDSS1, PDZD2, PEAK3, PEAR1, PECAM1, PENK, PF4, PFKP, PGAP4, PGBD5, PGF, PGM5, PHACTR1, PHKA1, PHKG1, PHLDA1, PHOSPHO2, PIANP, PIK3C2B, PIK3IP1, PIK3R1, PILRA, PIMREG, PIPOX, PITX1, PKD1L2, PKDCC, PKDREJ, PKHD1L1, PKMYT1, PKP2, PLA2G2A, PLA2G5, PLA2R1, PLAAT4, PLAAT5, PLBD1, PLCB4, PLCL1, PLCXD2, PLCXD3, PLEKHA7, PLEKHB1, PLEKHF1, PLEKHG1, PLEKHG3, PLEKHG6, PLEKHN1, PLIN1, PLIN4, PLK1, PLK4, PLPP3, PLPP4, PLTP, PLXDC1, PLXNA2, PLXNA4, PLXNC1, PMAIP1, PMP22, PNCK, PNMA2, PNMA8A, PNP, PNPLA7, POC1A, PODN, PODXL, POLA2, POLE2, POLQ, POPDC2, POU3F3, POU5F1, PPA2, PPARGC1A, PPARGC1B, PPDPF, PPFIBP2, PPL, PPM1L, PPP1R14A, PPP1R1A, PPP1R1B, PPP1R3B, PPP1R3G, PPP1R9A, PPP2R2B, PRAG1, PRC1, PRDM11, PRDM6, PRELP, PREX1, PRG4, PRICKLE1, PRKAG3, PRKAR2B, PRKG2, PRKX, PRLR, PRODH, PROK1, PROS1, PROSER2, PROX2, PRPH2, PRR11, PRR36, PRRG4, PRRT4, PRSS23, PRSS3, PRXL2A, PRXL2C, PSAT1, PSG1, PSG4, PSG5, PTCH2, PTCHD4, PTGDS, PTGER2, PTGER3, PTGES, PTGIR, PTGIS, PTGS2, PTH1R, PTHLH, PTK2B, PTK7, PTPN22, PTPRG, PTPRR, PTPRU, PTTG1, PYGM, PYHIN1, QPCT, QPRT, RAB20, RAB27B, RAB39B, RAB40AL, RAB6B, RAC2, RAD51, RAD51AP1, RAD54B, RAD54L, RAET1G, RAI2, RAMP1, RAMP2, RAPGEFL1, RAPSN, RARRES1, RASD2, RASL11A, RASL11B, RASSF2, RASSF4, RASSF5, RASSF9, RBP4, RBP5, RDH10, RECK, RECQL4, REEP1, RELN, RELT, RENBP, RERG, RETREG1, REV3L, RFC3, RFTN2, RGCC, RGMA, RGS11, RGS4, RHBDF2, RHOD, RHOJ, RHOU, RIBC2, RIMS4, RIN1, RIPOR2, RIPOR3, RMI2, RNASE2, RNASE4, RNASEH2A, RNF122, RNF128, RNF144B, RNF17, RNFT2, ROR2, RP1, RPS21, RRAGD, RRM2, RSPO3, RSPO4, RTL1, RTL3, RTN1, RTN4RL1, RTN4RL2, RTP4, RUBCNL, RUMY1, RUMY2, RUMY3, RUMY4, RUNX1T1, RXFP1, RXFP4, RXRG, S100A2, S100A3, S100B, S1PR1, SAA1, SAA2, SAAL1, SACK1D, SACK1G, SAMD11, SAMHD1, SAMSN1, SAPCD2, SBSN, SCARA5, SCARF1, SCD, SCD5, SCG2, SCML4, SCN11A, SCN1A, SCN7A, SCN9A, SCNN1A, SCPEP1, SCUBE3, SDC1, SDC3, SDK1, SDK2, SDR42E1, SEC11C, SEC14L3, SEC14L5, SEC16B, SECTM1, SELENOP, SELL, SEMA3B, SEMA3C, SEMA3G, SEMA4A, SEMA5A, SEMA6B, SEMA7A, SERPINA3, SERPINA5, SERPINB2, SERPINB7, SERPINE1, SERPINF1, SERPING1, SERPINI1, SEZ6, SEZ6L, SFMBT2, SFRP1, SFRP2, SFRP4, SGCD, SGK1, SGK2, SGO1, SGO2, SH2B3, SH2D3C, SH2D5, SH3RF2, SHANK1, SHC3, SHCBP1, SHF, SHISAL1, SHOC1, SHROOM2, SIGLEC15, SIM1, SINHCAF, SIPA1L2, SIRPB1, SIRPB2, SKA1, SKA3, SLC14A1, SLC16A11, SLC16A14, SLC16A9, SLC17A7, SLC19A3, SLC1A4, SLC1A7, SLC22A15, SLC22A17, SLC25A41, SLC25A45, SLC26A4, SLC27A3, SLC29A2, SLC29A4, SLC2A10, SLC2A13, SLC2A4, SLC2A5, SLC35G6, SLC37A2, SLC38A4, SLC39A8, SLC40A1, SLC49A3, SLC4A11, SLC4A3, SLC4A5, SLC4A8, SLC51A, SLC5A11, SLC6A16, SLC7A14, SLC7A4, SLC7A5, SLC7A6, SLC7A7, SLC7A8, SLC9A9, SLCO2A1, SLCO4A1, SLFN13, SLIT3, SLPI, SLTM, SMIM43, SMOC1, SMPDL3A, SMS, SNAI1, SNX10, SNX32, SOBP, SOD3, SORBS2, SORT1, SOSTDC1, SOWAHD, SOX4, SPAG5, SPATA13, SPATA24, SPATA31G1, SPC24, SPC25, SPDYE2, SPDYE5, SPECC1, SPHK1, SPHKAP, SPNS3, SPOCK1, SPON1, SPRN, SPRR2D, SPRY1, SPRY4, SPTA1, SQOR, SRGN, SRPX, SRRM3, SSC4D, SSC5D, SSH2, SSTR1, SSX1, ST3GAL5, ST6GAL1, ST8SIA1, STAB1, STAT2, STEAP4, STIL, STK26, STK33, STMN1, STOM, STON2, STRIT1, STS, STUM, STXBP2, SULF2, SULT1A1, SULT1B1, SULT1C2, SULT2B1, SULT4A1, SUPT3H, SUSD2, SUV39H1, SVEP1, SYCE2, SYN2, SYNDIG1, SYNDIG1L, SYNE1, SYNE2, SYNGR2, SYNPO2, SYT2, SYT7, TACC3, TAF7L, TAGLN, TAMALIN, TAS2R4, TAS2R5, TBC1D1, TBC1D10C, TBC1D3I, TBX19, TBXAS1, TCF19, TCF21, TCF7L1, TCN2, TDO2, TEAD4, TECTA, TEDC1, TEDC2, TEK, TENM1, TESPA1, TEX52, TFAP2D, TFAP2E, TFPI2, TGFB2, TGFBR3, TGM1, TGM2, THBD, THBS2, THEMIS, THNSL2, THRB, THRSP, THSD7B, TIMP2, TIMP3, TIMP4, TK1, TLCD2, TLCD3B, TLCD4, TLDC2, TLL2, TLR6, TLR9, TM4SF1, TMC2, TMC4, TMEFF1, TMEM132B, TMEM170B, TMEM176A, TMEM178A, TMEM179, TMEM198, TMEM204, TMEM229B, TMEM233, TMEM256, TMEM71, TMEM92, TMEM97, TMEM98, TMOD1, TMPRSS15, TMSB15A, TNC, TNFAIP2, TNFRSF10D, TNFRSF11B, TNFRSF12A, TNFRSF1B, TNFRSF9, TNFSF10, TNFSF12, TNFSF13B, TNFSF14, TNK1, TNMD, TNNC2, TNNT1, TNNT3, TNS3, TNXB, TOGARAM2, TOP2A, TP53I11, TP53INP1, TPM1, TPPP, TPPP3, TPRG1, TPX2, TRANK1, TRARG1, TRHDE, TRIB2, TRIB3, TRIM17, TRIM6, TRIM61, TRIM63, TRIM9, TRIP13, TROAP, TRPC6, TRPM2, TRPV2, TSHR, TSLP, TSNAXIP1, TSPAN18, TSPAN2, TSPAN32, TSPAN9, TSPYL5, TSSK3, TTC39C, TTK, TTLL6, TTYH1, TTYH2, TWIST2, TXLNB, TXNIP, TYMS, UBAP1L, UBASH3B, UBE2C, UBE2S, UBE2T, UCP2, UHRF1, ULBP1, ULBP2, UNC13D, UNC5B, UNC5CL, USP18, USP53, VASH2, VAV3, VCX, VCX3A, VDR, VEGFD, VGF, VGLL3, VNN1, VPS13A, VRK1, VSIR, VSTM2L, VSTM4, VWCE, VWDE, VWF, WDHD1, WDR38, WDR62, WDR76, WNK4, WNT2, XAGE1B, XAGE2, XIRP2, XPNPEP2, XRCC2, YDJC, YPEL1, ZBTB20, ZEB1, ZG16B, ZHX2, ZIC2, ZNF185, ZNF214, ZNF215, ZNF219, ZNF385B, ZNF396, ZNF423, ZNF436, ZNF438, ZNF442, ZNF589, ZNF69, ZNF703, ZNF726, ZNF730, ZNF80, ZNF843, ZP1, ZPLD1, ZWINT

Column: mmc2.xlsx-ST16_KD_RNA-seq_GSEA-knockdown_cell_line
Genes (10): ABCA1, DENND5B, EXOC7, HERC1, INSR, MFAP5, MLXIPL, PPARG, TRIP10, UBR2
